Paper: PMC8866467
Source: Rummagene, which extracts columns of genes from supplementary tables. Genes are given as human symbols even where the study used another organism, and not in the table's order.

Column: 41540_2022_218_MOESM2_ESM.csv--TF_name
Caption: influence on the results. Therefore, we used the model with two hidden layers and **2**  Table 2
Genes (1620): SKI, KLF15, HMGA1, ZNF426, GTF2IRD2, AHR, ZNF716, ZBTB5, ZNF771, ZNF324, ZNF699, NRF1, ZNF75D, TFEB, ZNF135, ATF5, HES7, ZNF223, SP3, SRY, ZNF221, TBX19, HMX1, ETV3, ZNF582, POU3F3, ZNF263, ELK3, RHOXF2B, ZNF704, ATF7, NFE2L2, RUNX1, ZXDB, ZNF705A, ZNF772, KMT2B, LTF, ZNF765, ZNF547, YBX3, ZNF891, ZNF140, TFAP2A, CCDC17, ZNF17, SALL4, ZNF66, E2F4, ZNF281, SKOR1, ZNF48, SP9, ETV2, HOXB4, ZNF385A, BCL6B, PBX2, ZNF177, JUNB, ZNF217, OLIG2, ZBTB25, L3MBTL4, SMAD1, ZNF605, ZBTB6, PITX1, ZFP91, GATAD2A, ASH1L, ZNF25, PKNOX1, PRDM4, ZBTB40, E2F3, SNAI1, ESX1, NFYB, ZNF112, SIX4, SIM1, FOXO1, ZFHX2, KDM5B, HNF1A, SP7, MYRFL, ZNF138, SP5, TEAD3, NCOA3, SNAI2, TFDP2, ZBTB34, ZNF90, ZNF845, TBR1, ZNF395, MYSM1, IRX2, CEBPD, ZNF583, MBD1, TEAD4, ZNF439, LHX6, NR3C2, ERG, NR6A1, NME2, KMT2A, HOXC5, DDIT3, POU4F2, NKX2-4, ZNF30, ZBTB2, RBSN, NKX3-1, ZNF345, ZNF414, ZSCAN9, ZNF584, CREB3L2, ZNF93, GTF2IRD2B, ZNF280B, ZNF573, ZNF580, FOXL2, YBX1, SOX4, SHOX2, PBX1, ZSCAN25, SALL3, HOMEZ, FOXJ2, SOX10, ZNF300, GFI1B, GLIS1, ATMIN, MZF1, PPARA, ZNF552, MSX1, ZKSCAN7, GLI1, ZNF471, HOXC6, PRR12, KLF2, PROX1, TFEC, ZNF79, GLI2, CREB1, AHDC1, NFIB, KCNIP3, KLF14, STAT5A, ZNF438, FEV, ZNF560, ZNF534, ZNF444, SMYD3, ELF5, DLX6, ZNF208, ONECUT2, ZFP42, PCGF6, SOX7, ZNF324B, TERF2, ZNF341, ZBTB16, ZNF607, SP1, ZNF136, FOXP2, ZNF418, RFX5, ZIC2, CDX4, VENTX, PITX3, ZNF763, ZNF791, FLYWCH1, MEIS1, ANHX, HOXB7, REL, ZNF764, ZNF502, ZNF536, HOXA1, NANOG, NFKB2, AKNA, ZNF569, ZNF709, HES3, NR2F6, ZNF154, OLIG1, ZNF350, ZNF664, TAL1, EN1, PKNOX2, CREB5, ZBTB46, ZNF160, ZNF85, OTP, SNAI3, ZNF621, SOX2, ZSCAN4, NFATC1, CGGBP1, PATZ1, TCF15, ZNF529, ZNF212, ZGPAT, ZNF658, RAG1, ZNF683, TFAP2B, PURA, TSHZ3, TIGD1, ZFP57, NR2C1, HOXD8, RXRB, NANOGP8, ZNF730, POU3F2, ZHX3, ONECUT3, CDX2, HOXA9, MEF2C, MBD4, TBXT, ZNF879, ZKSCAN2, ZNF620, JUND, TIGD7, E2F7, XPA, IRF3, PAX2, HOXB6, KLF7, TGIF2LY, HOXD9, ZNF525, THAP4, SIX1, ZNF641, ZIC1, ISL2, TBX18, ZNF671, TFAP2E, ZFP3, NPAS2, CREB3L3, ZNF678, MTERF1, BMAL2, MECOM, SOX11, SP140L, MBD2, FOXK1, ESR2, FOXN2, ZFHX3, EGR2, ZNF365, HAND1, ZNF69, ARID5A, HMX3, ZNF544, ZNF292, ZNF521, THAP3, ZNF705B, ZNF681, PAX3, ZNF256, DMRT3, ZNF491, TWIST2, ZC3H8, ZNF3, FOXF1, ZBTB42, CBLL2, THAP1, NFKB1, ZNF665, ZBTB38, ELF2, ZNF286A, HES2, NHLH2, PROX2, ZNF571, ZNF20, EGR4, ZNF229, ZNF385D, MNX1, FOXD4L4, ZNF805, NR2C2, NKX1-1, ZNF628, ZNF384, ZNF7, POU4F3, ZBTB7A, PITX2, ZNF155, CENPT, PCGF2, ZNF326, CXXC5, ZNF749, GRHL2, TERB1, RBPJL, ZSCAN23, ZNF705G, MSC, MEOX1, MYBL1, ZNF625, ZNF581, CUX2, ZSCAN16, ZBTB17, TLX1, ZSCAN31, ZNF804A, FOXA3, CAMTA1, KLF13, IRX4, CENPB, BARHL2, ZNF483, ZNF174, GRHL1, NEUROD6, PHOX2B, MKX, ZNF654, ZNF846, STAT2, NFATC3, HIC2, KDM2A, SOX21, HAND2, ZNF527, NFYC, HMBOX1, IRF1, ZNF653, HLX, FOXF2, ZNF22, ATF4, RFX1, DPRX, ZNF479, NACC2, CSRNP3, ZIM3, ZMAT4, ZHX2, FOXP3, FOXL1, TCF4, HOXA6, ZBTB14, KLF3, ZNF557, HMGN3, ZNF184, HSFY2, ZNF333, SAFB2, ZNF711, ZNF549, ELF4, AKAP8, ZNF57, SMAD3, MTERF2, ARGFX, ZNF703, NEUROD2, ZNF8, POU5F1B, TBX4, ZNF142, ZNF454, ZNF213, NR2F1, ZNF260, ZNF836, ZNF273, ZNF141, ZIC3, ZNF226, MAF, XBP1, TWIST1, ZNF800, ZNF630, HOXA4, NR2E3, TRPS1, ZNF594, KLF9, NFIL3, ZNF382, TBX10, ZSCAN1, SEBOX, LMX1B, ZNF510, LIN28A, TET3, GATAD2B, ZNF587B, ZNF114, MGA, ZNF34, DBX2, ZNF618, DR1, NEUROD4, ZNF394, ZNF705D, HOXD10, ZNF570, POU6F1, TP53, IRF8, WIZ, ZSCAN2, MITF, PHF1, MECP2, GCM2, ZNF322, FOXI1, SIX6, KCMF1, HBP1, ZNF524, ZNF41, HOXB5, CENPA, NR4A3, ZNF169, FOXN4, ZNF736, EBF1, ARID3A, ZNF366, ZNF443, OVOL2, ZNF843, ZBTB39, UBP1, IKZF2, ZNF146, ZNF652, ZNF100, FOXJ1, SOHLH1, ASCL3, ZNF24, FAM170A, JRK, SMAD9, KLF4, ZSCAN21, SREBF1, ZNF587, TRERF1, SOHLH2, TIGD4, IKZF1, CHAMP1, ZNF708, ZFP28, ZNF518A, ZNF316, THRB, ZNF468, NKX6-2, MSX2, ZNF512, SLC2A4RG, ZFAT, MSANTD4, ZNF875, ZNF813, ADNP2, ELF1, ZBTB1, HMG20B, TBX3, SOX5, ZNF790, ZNF564, SMAD4, RARA, CDC5L, HHEX, ZNF337, ZNF117, ZNF124, ZNF33B, IRX3, SCML4, HINFP, MAFB, CEBPG, SOX12, EHF, FOXI2, SP8, ZNF404, ZNF777, ZNF121, ZNF501, TEAD2, ZNF672, PRDM15, ZNF195, RAX, ZNF814, ZUP1, VDR, DMRTA2, ZNF134, BATF, POU2F2, CUX1, PAX4, ZNF254, ZNF430, RXRG, ZNF446, ZNF804B, BHLHE41, GLYR1, ZNF207, ZNF829, ZNF689, FBXL19, MTF1, ZKSCAN3, CCDC169-SOHLH2, ZFP90, HOXD3, HSFX1, RFX6, OSR2, MAFG, HES6, ZNF850, TCF21, CEBPA, ZNF556, NR0B1, SAFB, ZNF343, NKX2-8, HOXA5, TP63, ZNF726, ZNF519, ZFP14, ZNF165, CASZ1, HOXD12, HSF1, ZNF619, VAX2, NFXL1, TET2, HOXB3, ZBTB33, RXRA, ETV6, PBX3, AEBP2, BHLHE22, FOXD1, TP73, MAX, FOXE1, ZNF611, ZNF70, TFDP3, ZNF616, ZNF880, LBX1, ZNF808, PA2G4, OVOL3, LHX8, ESRRG, GSC, ZNF578, ZNF674, ELF3, IRF9, ZNF485, ZNF737, NR1H4, STAT5B, SMAD5, ZNF302, CTCFL, ZNF469, PROP1, HOXD13, PLAGL1, ZNF205, ZSCAN5B, E2F2, ATOH1, NKX2-1, CEBPZ, FOXD4L1, THAP11, NR1H3, ZIC5, ZNF677, KLF10, SATB2, VAX1, STAT3, ZNF679, HDX, AKAP8L, TBX5, ZNF496, NFIX, ZNF599, ALX1, ZNF251, ZNF486, ZNF676, SATB1, PPARD, ZNF701, ZNF513, FOXR1, MYNN, GPBP1, ZNF497, ZSCAN30, FOXQ1, PRDM8, MLX, KLF5, ZNF276, ZNF266, ZNF844, ZNF391, ZNF35, ESRRB, FOXD3, ZNF695, SOX15, BAZ2B, MXD4, ZNF670, ZBTB4, FOXD4L6, IRX5, ZBTB45, ZNF490, NEUROD1, KDM2B, ZNF623, ZIK1, TOPORS, HSFY1, HSF5, ZNF429, FOXC2, EBF4, NR2E1, ALX4, ZBTB35, ZNF445, EEA1, HOXC11, ZBTB10, NHLH1, GABPA, ZSCAN26, EMX1, TBX15, E2F8, BCL11A, ZNF597, ZNF514, NKX2-2, PHF20, ZNF696, INSM2, ZNF175, ZNF688, HIVEP1, ZNF860, ZNF335, ZNF264, CREBZF, SNAPC5, PRDM13, LIN28B, KLF6, HOXD11, CARF, ZNF610, FOXD4, ATOH8, THAP2, RBPJ, ZNF99, ZNF728, ZBED4, TFAP2C, FEZF2, TLX2, ZNF575, MAFK, ZNF225, SIM2, ZZZ3, ZNF511, PDX1, DLX2, ZNF37A, GBX2, KLF1, GATA2, ZNF710, ZSCAN5A, USF2, ZEB2, ZNF26, SNAPC4, ZNF503, ZNF180, ARNT2, ZFP1, CRX, FOXK2, SKIL, THYN1, PGR, ZNF202, IKZF5, ZNF837, ZNF470, CXXC4, ZNF627, MBD6, SREBF2, TGIF2, MYC, VEZF1, NEUROG2, ZNF550, SIX5, ZBTB12, ZNF200, PRMT3, ETV5, OTX1, OTX2, ZIC4, TCFL5, HES1, EPAS1, ZBED6, ARID3C, ZNF232, IRF4, ZNF383, MYF6, STAT6, EGR3, HMG20A, NPAS3, GSC2, ISX, ZNF280D, PRDM10, ZNF440, ZNF735, SP100, ZNF518B, MNT, ZFP64, ZNF600, LHX5, ZNF561, ETS1, ZNF675, ZNF816, PAX5, MYBL2, ZBTB24, ZNF574, ST18, ARID5B, FOXD4L5, POU3F4, ZNF852, SON, ZNF234, ZNF81, ONECUT1, GATA6, PRDM12, TFCP2, SCAND3, ZNF329, BBX, THAP8, PLAG1, ZNF2, RHOXF1, NKX1-2, LHX2, FOXO6, JUN, HOXD1, ZNF32, ZNF410, ZNF691, ZNF45, CAMTA2, TFDP1, CPEB1, ZNF551, DMBX1, ZNF432, LEF1, AIRE, TCF7L2, THRA, ZNF77, PAX8, MYCL, ZNF101, OSR1, GATA5, PHF21A, BARHL1, TBX21, JDP2, NKX6-1, LIN54, ZNF878, ZNF506, BMAL1, IRF2, ZBTB21, MBD3, ZNF197, ZNF567, ZNF732, CTCF, SCMH1, MTERF3, ZNF74, ZKSCAN1, ZNF484, EVX2, SOX3, ISL1, SPEN, DZIP1, CSRNP1, ZNF563, ZNF721, ZNF280A, ZNF257, GBX1, ZBTB8A, ZNF576, ZNF16, FOXP1, FOXD4L3, ADNP, ZNF319, ZNF83, ZXDC, CREM, HES5, ZBTB7C, DBP, MYF5, ZNF222, ZNF548, ZBED1, PREB, ZNF786, ASCL5, RUNX3, EN2, KLF8, HOXA10, DEAF1, ZNF729, ZSCAN18, ZBTB22, ANKZF1, SOX30, PAX9, ZNF684, ZMAT1, MSANTD3, ZNF23, CEBPB, E2F5, SOX13, E4F1, ZNF821, ZBTB26, SP110, ZBTB37, ZNF419, ZNF774, ZNF706, POU3F1, NFATC2, CHCHD3, FOXO4, TCF7, PPARG, ZNF43, HMX2, ZNF181, RELB, ZNF831, DPF1, ZNF768, ZNF250, ZNF311, FOSL1, TCF7L1, NRL, FEZF1, HOXB8, HMGA2, ZBTB7B, NR1H2, IRX1, HESX1, OLIG3, ZNF268, ESR1, ZNF660, GATA4, ZNF793, HIVEP2, MYT1L, CLOCK, HIVEP3, ZNF431, SOX17, LEUTX, ZNF865, BORCS8-MEF2B, ZFPM2, HOXA11, TLX3, TMF1, DACH2, ZNF614, NFATC4, ZNF507, ZNF648, FERD3L, ZNF211, TFE3, RFX4, DRGX, CIC, SETDB1, ZSCAN29, GZF1, RFX7, NR4A2, HOXC12, ZBED3, SKOR2, ZFP92, CDX1, TPRX1, ZNF559, ZNF287, ZNF224, DRAP1, ZNF667, ZNF624, ZNF460, ETV7, ZNF785, HSF2, NANOGNB, CREB3L1, ZNF75A, GMEB2, MLXIPL, ZNF354C, YY1, ZNF18, HEY1, GFI1, ZNF827, USF1, LHX3, SCRT1, ZFP69B, ZNF606, DNMT1, ZNF579, REXO4, ZFP37, BCL6, ZFP30, PAX7, TIGD6, MAZ, TCF23, ZNF639, ZNF787, NCOA1, ZNF727, MYRF, TSHZ2, GTF3A, MTF2, SOX1, MESP2, HOXB9, ZNF415, IRF6, LHX1, SP2, ZNF613, ZBED5, NEUROG3, REST, DLX4, PRDM6, ZNF543, THAP7, TBX2, NOTO, PAX1, ZNF775, DLX3, TTF1, ZNF14, DUXA, HOXB1, ZNF436, FOXB2, ASCL4, MAFF, ESRRA, SPZ1, ZBTB48, EGR1, AEBP1, BARX1, ZNF841, ZNF792, ZNF449, ZNF682, POU2F1, ZNF71, RLF, ZNF668, ZNF318, DUX4, LYL1, ZNF33A, ZFP62, ZNF789, TBP, E2F1, TFAP4, NR1I2, ZNF98, TRAFD1, BACH2, TFAP2D, MEIS3, BHLHA9, HOXA13, FOXJ3, ZNF236, DMRT2, ALX3, ARID3B, FOXH1, ZBTB41, FOXS1, FOXA2, ZSCAN22, TSHZ1, NKX2-5, NR1I3, ZBTB32, ZFP41, ZNF700, ZNF740, ZNF473, PURG, BARX2, DMRTC2, ZNF467, L3MBTL3, CEBPE, ZNF214, NFX1, DACH1, NEUROG1, ZNF655, LHX9, NKRF, ZNF718, ZNF516, ZNF799, DOT1L, HNF1B, L3MBTL1, ZBED11, ZBTB43, ZBTB18, HIC1, ZFP69, RFX8, ZNF568, RFX3, KLF17, ZNF595, ETV4, ZNF277, ZNF823, FOXP4, ZNF408, JAZF1, ATF6, POU2AF1, GLIS2, RUNX2, MAFA, TGIF1, NPAS4, TBX20, FOXB1, NFE2L3, ZNF334, GLIS3, ZNF830, BRF2, HOXB13, TIGD2, MYT1, ZNF433, ZNF451, ZNF92, ZNF296, TBPL2, ATF3, LHX4, GLMP, ZNF317, SETBP1, GTF2IRD1, ATF6B, ZNF283, ZNF555, ZNF267, ZNF397, ZNF28, MYOD1, THAP10, SIX3, MTERF4, TCF24, DMRT1, ZNF280C, MYCN, BATF3, IRF5, GRHL3, ZNF227, ZNF107, ZNF662, MSANTD1, ZNF761, FIGLA, NR1D1, SALL2, ZNF331, IRX6, HOXD4, IKZF4, FOSB, TCF20, ZBTB11, KLF11, ZNF230, ZNF558, UNCX, ZNF182, ZNF717, ZNF530, ZFPM1, GMEB1, ZNF766, RBAK, FOXN3, ZBTB49, VSX2, PHOX2A, FLI1, SPIB, ZNF773, MIXL1, ZNF589, HOXC13, FOXG1, ZFX, ZNF233, ZNF770, GTF2I, TBX1, TFCP2L1, ZNF669, GSX2, THAP5, RBCK1, ZNF615, FOXA1, ZSCAN32, POU5F1, FOXE3, SIX2, CXXC1, ZNF776, ZNF284, FIZ1, FOXN1, ZFP82, CPXCR1, ZKSCAN4, SPDEF, ZNF780A, ZNF526, NCOA2, ZNF320, TAL2, ZNF585B, BNC2, ZFY, ZNF423, HELT, RARG, ZNF546, ZNF239, ZNF367, RFX2, DMRTA1, EMX2, ZNF282, ZNF362, ZNF714, BACH1, AR, ZNF487, POU5F2, ZBTB8B, NPAS1, ZGLP1, ZNF385B, ZNF609, IKZF3, NFAT5, ZNF692, GLI4, DMRTB1, RAX2, ELK1, SHOX, HES4, GATA3, EVX1, ZIM2, ZBTB44, MEIS2, ZSCAN12, SP6, ZNF219, ZNF782, PRDM14, EBF2, FOXI3, ZNF347, FOSL2, SOX6, RORC, DLX1, ZNF747, LCOR, NFIC, RARB, PLAGL2, ZNF354A, ZFP2, SOX18, AHCTF1, ZNF566, TCF3, ZNF512B, FOXO3, PURB, TBX22, ZNF626, ARNT, CC2D1A, ZKSCAN5, ZNF285, GTF2B, MESP1, KIN, ZNF407, GATA1, ZNF133, ZNF554, JRKL, AHRR, ARX, SRCAP, RORA, ZNF76, HSF4, IRF7, CREB3, ZNF275, POGK, POU2F3, EOMES, ZNF713, TGIF2LX, INSM1, PAX6, PLSCR1, ZNF532, MSGN1, HOXC9, OVOL1, ZNF396, HEYL, ZNF629, PIN1, ZNF215, ZNF783, ZNF500, ATF2, ZNF143, ZNF12, ZNF492, PRDM5, SPI1, PBX4, ZNF707, NKX2-6, ARID2, VSX1, TEF, ZNF346, NR5A2, ZNF565, PRDM16, BNC1, RHOXF2, NFYA, FOXC1, SETDB2, KLF16, TEAD1, ETV1, ZNF19, DBX1, NAIF1, ZNF780B, CREBL2, MYPOP, ZBTB20, PEG3, NR3C1, ZNF248, MYOG, ETS2, NR2F2, HOXA3, PRRX2, ZBTB47, ZNF596, BATF2, POU4F1, MXI1, SP4, ZNF680, TSC22D1, ZNF541, ZNF644, ZNF646, ZXDA, ZSCAN20, STAT1, MXD3, ETV3L, MXD1, HEY2, ZNF425, ZNF274, WT1, THAP12, ZBED2, ZNF253, ZNF577, GSX1, ASCL1, THAP6, FOXM1, PRDM1, RORB, ZNF462, POU1F1, CSRNP2, NKX6-3, FOS, ASCL2, RELA, CBX2, NKX2-3, NFIA, ZNF44, ZHX1, ZNF358, BHLHE23, ZNF572, TBX6, SOX8, FOXR2, ZNF598, SALL1, ZKSCAN8, SGSM2, ZNF304, ERF, ZNF883, ZNF474, GPBP1L1, HIF1A, NOBOX, ZBTB9, ZNF148, DMTF1, BHLHA15, REPIN1, KLF12, ZNF417, ARHGAP35, ZNF84, NR4A1, STAT4, THAP9, HSFX2, HOXC4, MEF2D, ZNF835, TIGD5, ZNF132, HNF4A, ZNF649, HNF4G, TCF12, MEOX2, PTF1A, LBX2, HOXA7, ZNF784, ZFHX4, ZNF428, ZNF493, E2F6, ELK4, LMX1A, ZNF750, ZNF416, TBPL1, EBF3, ZNF398, GCM1, TET1, DPF3, ZBTB3, CREB3L4, ZNF441, ATOH7, ZNF385C, NR5A1, HOXC10, LCORL, SCRT2, DLX5, PRDM9, ZNF91, TIGD3, ZNF592, HIF3A, ZNF157, ZNF697, KAT7, BHLHE40, NR1D2, RREB1, ZNF354B, SOX14, BSX, MEF2B, ZNF488, SP140, MEF2A, YBX2, HOXA2, ZNF562, FOXD2, HLF, POU6F2, ZNF687, NFE2L1, SNAPC2, PRDM2, NFE2, BCL11B, ZNF540, ZNF528, ZNF189, ZNF235, GLI3, ZNF608, DNTTIP1, PRRX1, HOXB2, ZNF853, ZNF461, TERF1, MYB, ZNF586, ZNF10, ZNF746, SRF, BPTF, MLXIP, ZNF480, MBNL2, BAZ2A, ZNF80, ZSCAN10, SPIC, YY2, SCX, HOXC8, NKX3-2, ZNF442, ZNF517, ZNF420, ZEB1, SOX9, USF3, ATF1, ZNF778, ZNF585A
